Paper: PMC4060040
Gene lists read by software from the paper's tables and supplementary files (Rummagene). Names were converted to human gene symbols, whatever the organism studied; row order is not kept.

Column: peerj-02-421-s005.xlsx-Table_S4-Gene
Caption: aligned and paired, SOAP3-dp/BALSA reports 97.08%, BWAmem 95.74%, BWAaln 92.22% and ISAAC 91.42% (see **Table S1**)  Table S1, S2, S3, S4, S5, S6  Click here for additional data file
Genes (16): ADAMTS13 APLF ASIC5 INHBE MKRN3 MYH10 PRPF8 RAVER1 SALL1 SCN3A SLC45A1 SPEG TMC6 UGT1A5 WNT7A ZNF518B
